Paper: PMC11394651
Gene lists read by software from the paper's tables and supplementary files (Rummagene). Names were converted to human gene symbols, whatever the organism studied; row order is not kept.

Column: cancers-16-03104.nxml-Table_2-Patient_Effect
Genes (20): TRAF6, KLRC2, CARD11, FOS, MIF, ITGB2, CD3E, IL11, SPA17, IL6, CREB1, TNFSF12, SMAD3, TXNIP, TNFRSF13C, SIGIRR, MAP2K4, IRAK2, VEGFC, FAS

Column: cancers-16-03104.nxml-Table_2-Treatment_Effect
Genes (19): POU2F2, IRAK4, IL17RA, TNFRSF14, CD40LG, CREB1, IL21R, ATM, BCL2, ITGAL, CASP3, ATG5, NUP107, AKT3, TXNIP, TFEB, GZMK, PSMB9, MAP2K1

Column: cancers-16-03104.nxml-Table_2-Interaction_Effect
Genes (20): BCL2, IGF1R, CXCR5, CARD11, CCND3, CD7, PIN1, SMAD3, TXNIP, ITGA4, C1QBP, ITGAL, CREB1, RELA, TCF7, MERTK, IRAK4, ECSIT, LAMP3, RUNX1

Column: cancers-16-03104.nxml-Table_2-Unnamed_3
Genes (19): DMBT1, TLR8, TNFRSF13C, CLEC4C, MAP2K4, YTHDF2, NFKBIA, BCL2L1, TLR6, FCGR2A, FUT7, CD79B, LILRB1, MASP1, KLRC2, CCRL2, MRC1, KIR3DL2, IL6ST

Column: cancers-16-03104.nxml-Table_2-Unnamed_4
Genes (20): NFKBIA, TRAF6, CXCL5, TFEB, CXCR6, IRAK2, CASP3, XCL2, GTF3C1, PSMD7, POLR1G, MS4A1, EGR1, IL5RA, S100A8, EOMES, CR1, LAG3, BCL10, RIGI

Column: cancers-16-03104.nxml-Table_2-Unnamed_5
Genes (18): TLR10, CXCL8, TYK2, MFGE8, FCER1G, IL6ST, NFKBIA, IRF5, CCR2, CCR9, SH2D1A, CD80, EP300, TP53, PDCD1, TFRC, NUP107, MAP2K1

Column: cancers-16-03104.nxml-Table_2-Unnamed_6
Genes (19): IFIT1, TXNIP, LILRB1, FOXJ1, TNFRSF12A, CCRL2, TNFRSF13C, TNFSF13, MICA, TRAF6, IFIH1, TMEFF2, FAS, CDKN1A, CD70, IRAK2, CMKLR1, CLEC4A, FEZ1

Column: cancers-16-03104.nxml-Table_2-Unnamed_7
Genes (20): PSMD7, JAM3, NUP107, CXCR3, TXNIP, NOTCH1, CCL4, BID, TRAF6, MS4A1, IL5RA, GTF3C1, PTGDR2, IRAK2, C1QBP, IL18RAP, TNFRSF14, LAG3, IFI16, BCL10

Column: cancers-16-03104.nxml-Table_2-Unnamed_8
Genes (17): IL13, BCL10, IRF5, ATF2, EP300, LAMP3, MFGE8, XCR1, IGF1R, TNFRSF10C, TXNIP, ECSIT, IL1R1, RELA, SPACA3, PDCD1, FCER1G
